Gene lists read by software from the paper's tables and supplementary files (Rummagene). Names were converted to human gene symbols, whatever the organism studied; row order is not kept.

Genes (11): ACADS CAD CPD CXCL9 DBP FLNA HSD11B1 MITF SHBG SI TG
Column: JAH3-14-e036697-s001.pdf-0-Abbreviation

Paper: PMC12132859
